Paper: PMC7584614
Source: Rummagene, which extracts columns of genes from supplementary tables. Genes are given as human symbols even where the study used another organism, and not in the table's order.

Column: 41598_2020_75089_MOESM2_ESM.docx-1-Unnamed_1
Caption: Table 1 as well as mHypoA2/12 cells (Fig. 2D, Table 2; see Supplemental Table **S1**)  Supplementary Information 2
Genes (29): SEMA3G, EPHA7, SEMA3D, SEMA5B, ROCK2, ETS1, EFNA3, SEMA3C, VEGFA, SEMA6D, PRKACA, PLXNB2, SEMA3F, EPHB6, SEMA7A, SEMA4F, SRC, SEMA5A, BAD, UNC5C, EPHB2, EPHA1, SEMA3A, SPRED1, FGFR1, BDNF, SEMA3E, EFNB3, MAPK3

Column: 41598_2020_75089_MOESM2_ESM.docx-4-Axon_guidance
Caption: Table 1 as well as mHypoA2/12 cells (Fig. 2D, Table 2; see Supplemental Table **S1**)  Supplementary Information 2
Genes (27): MAPK1, L1CAM, YWHAE, CALM3, CDK5, MAPK12, CALM2, MYH10, COL6A2, NHERF1, FLOT1, SPRED2, SOS1, MET, SPTAN1, PIK3R3, VEGFA, ALKBH1, PIK3CD, CFL1, PDPK1, MAPK7, PSMD1, AGRN, NLGN4X, NCOA1, ZNF335

Column: 41598_2020_75089_MOESM2_ESM.docx-4-Axon_guidance_1
Caption: Table 1 as well as mHypoA2/12 cells (Fig. 2D, Table 2; see Supplemental Table **S1**)  Supplementary Information 2
Genes (27): SHC2, BRAF, USP21, NHERF1, NTRK3, NCKIPSD, MAGED1, FRYL, CAPZB, SPRED2, VEGFA, SLITRK6, AKT1, MAPK1, FLOT1, L1CAM, CFL1, PSMC4, MAPK3, CALM2, PDPK1, CDK5, EIF4G2, KIF26A, SHC1, MET, PSMD1

Column: 41598_2020_75089_MOESM2_ESM.docx-4-Axon_guidance_2
Caption: Table 1 as well as mHypoA2/12 cells (Fig. 2D, Table 2; see Supplemental Table **S1**)  Supplementary Information 2
Genes (23): BRAF, AGRN, SLITRK6, PSMC2, LYPLA2, SF3A2, SHC2, AKT1, UNC13A, MAGED1, NAPA, SH2B3, PSMC4, SHC1, NTRK3, EFNB3, KIDINS220, CAMK1, AIFM1, MAPK3, CAPZB, CAP1, KDM1A

Column: 41598_2020_75089_MOESM2_ESM.docx-4-Neuron_differentation
Caption: Table 1 as well as mHypoA2/12 cells (Fig. 2D, Table 2; see Supplemental Table **S1**)  Supplementary Information 2
Genes (24): RPS6KA5, C1QL1, UNC13A, NTRK3, L1CAM, SHB, NAPA, EFNB3, SHC2, KIDINS220, NFKBIB, TRAPPC9, MYH10, RAP1GAP, CAMK2G, VEGFA, LYPLA2, SHC1, CAMK1, AGRN, DDR1, SH2B3, PPP2R1A, KDM1A

Column: 41598_2020_75089_MOESM2_ESM.docx-4-Neuron_differentation_1
Caption: Table 1 as well as mHypoA2/12 cells (Fig. 2D, Table 2; see Supplemental Table **S1**)  Supplementary Information 2
Genes (24): PIP5K1C, CACNB3, NTRK3, HSP90AB1, RPS6KA5, L1CAM, ISL1, MYH10, SHB, PTN, NTRK2, VEGFA, RPS6KA2, RAP1GAP, NFKBIB, AKT2, RPS6KA3, IRAK2, STXBP1, BAX, NFKBIA, BLOC1S1, DDR1, MICALL1

Column: 41598_2020_75089_MOESM2_ESM.docx-4-Neuron_differentation_2
Caption: Table 1 as well as mHypoA2/12 cells (Fig. 2D, Table 2; see Supplemental Table **S1**)  Supplementary Information 2
Genes (23): IRAK2, RPS6KA2, GRB2, PHB1, STMN3, HRAS, PRKCSH, AKT2, PIP5K1C, MICALL1, ISL1, CACNA1G, RPS6KA3, AKT1, RHOC, STXBP1, NFKBIB, BAD, IRS1, NFKB1, BLOC1S1, NFKBIA, MBD1

Column: 41598_2020_75089_MOESM2_ESM.docx-4-Neuron_differentation_3
Caption: Table 1 as well as mHypoA2/12 cells (Fig. 2D, Table 2; see Supplemental Table **S1**)  Supplementary Information 2
Genes (25): MBD1, AKT1, TUBA1C, PDLIM7, PRKCSH, CACNA1G, NFKB1, GRIN2D, CSNK1D, STMN3, MAPK8IP2, RPS6KA3, MAPK9, RELA, GRB2, DLX2, PLXNB2, HOXD9, STAT3, NFKBIB, RASA4, DCLK1, ARHGEF11, RHOC, ATP7A

Column: 41598_2020_75089_MOESM2_ESM.docx-4-Neurotrophin_Signaling
Caption: Table 1 as well as mHypoA2/12 cells (Fig. 2D, Table 2; see Supplemental Table **S1**)  Supplementary Information 2
Genes (28): RAC1, MAPK9, CSNK1D, STAT3, DCLK1, HES1, GRIN2D, RHOA, ATP7A, ARHGEF11, RAP1GAP, NRCAM, PIN1, BCL6, AKT1, ARHGEF1, PDLIM7, CACNA1G, MAPK3, ARHGAP39, MAPK8IP2, CRKL, EFNB3, PLXNB2, CPNE1, RHOC, RELA, SSH3

Column: 41598_2020_75089_MOESM2_ESM.docx-4-Neurotrophin_Signaling_1
Caption: Table 1 as well as mHypoA2/12 cells (Fig. 2D, Table 2; see Supplemental Table **S1**)  Supplementary Information 2
Genes (27): TLN1, GDI1, RELA, OBSL1, LRFN4, HES1, PIK3R3, PSMF1, APBB1, RAC1, NRCAM, MAPK14, SSH2, CRK, CRKL, EFNB3, PIN1, FOXO3, RAP1GAP, ATP7A, CHRNA3, MYH9, ARAF, MAPK3, ARHGEF1, DOK4, SSH3

Column: 41598_2020_75089_MOESM2_ESM.docx-4-Neurotrophin_Signaling_2
Caption: Table 1 as well as mHypoA2/12 cells (Fig. 2D, Table 2; see Supplemental Table **S1**)  Supplementary Information 2
Genes (23): MAPK13, SRGAP2, GBA2, PSME3, PSMF1, MAP3K5, GDI1, CSNK2B, SSH2, CFL1, AP2A1, CRK, SPTBN2, PIK3R3, LGALS1, NRCAM, ANAPC2, MYH10, CAMK2B, PIK3R1, YWHAE, ARAF, MAPK14

Column: 41598_2020_75089_MOESM2_ESM.docx-4-Neurotrophin_Signaling_3
Caption: Table 1 as well as mHypoA2/12 cells (Fig. 2D, Table 2; see Supplemental Table **S1**)  Supplementary Information 2
Genes (30): MYH10, ZNF335, MAPK13, PIK3CD, PSMD3, CDK5RAP2, SRGAP2, LAMB2, CRK, MYH9, SOS1, SPTBN2, NRCAM, ALKBH1, CALM3, PIK3R3, ANAPC2, YWHAE, CFL1, CSNK2B, AP2A1, PSME3, NLGN4X, COL6A2, MAPK12, PIK3R1, FRYL, CAMK2B, SPTAN1, AGRN

Column: 41598_2020_75089_MOESM2_ESM.docx-5-Axon_guidance
Caption: Table 1 as well as mHypoA2/12 cells (Fig. 2D, Table 2; see Supplemental Table **S1**)  Supplementary Information 2
Genes (47): RGMB, COL4A4, SCN3A, PRKCA, RPS6KA3, SPRED1, ROCK2, COL6A1, NGEF, ALCAM, NRP1, VCL, RPS6KA2, LAMC1, COL4A5, PDGFA, IQGAP1, COL4A3, SRGAP3, DPYSL3, SHC1, PPP2R5C, MYL12A, DPYSL2, UNC5C, COL6A3, CALM2, PRNP, KBTBD7, MYL12B, NRAS, EVL, SEMA3E, GSK3B, ACTR3, MYH9, DUSP1, ARPC5, IRS1, PRKACB, EPHA7, MYL9, NCAM1, COL6A2, ANGPT1, CALM1, SDC2

Column: 41598_2020_75089_MOESM2_ESM.docx-5-Axon_guidance_1
Caption: Table 1 as well as mHypoA2/12 cells (Fig. 2D, Table 2; see Supplemental Table **S1**)  Supplementary Information 2
Genes (35): FES, SEMA3D, LIMK1, EPHA1, EFNA2, DPYSL2, EFNA1, PDK1, SEMA3F, PPP3R1, RHOA, PIK3R2, RAC1, PAK3, SEMA3C, EPHB6, SMO, PIK3R3, HRAS, NCK1, NRAS, SRGAP3, SEMA3A, RYK, EPHB4, SEMA3E, SEMA6C, SLIT2, NFATC4, CAMK2B, EPHB2, PIK3CA, GSK3B, EFNA3, EFNA4

Column: 41598_2020_75089_MOESM2_ESM.docx-5-Axon_guidance_2
Caption: Table 1 as well as mHypoA2/12 cells (Fig. 2D, Table 2; see Supplemental Table **S1**)  Supplementary Information 2
Genes (111): LINGO4, IL6, TBX6, ASPM, MAP2, SOD2, SEMA3C, LRFN1, SKIL, NTRK3, TSPAN2, CTNND2, THY1, BEND6, IGSF9, CCL5, CDH2, SOX4, MCOLN3, UNC5C, RIMS1, SLC11A2, MEF2C, DICER1, APOA5, STX3, STMN4, FOXP1, ZMYND8, TLE6, USH1G, ETV5, FMR1, WNT7A, CDH11, TCF4, WDR36, IFRD1, PAK3, HMGB1, FZD1, COL25A1, SEMA3E, BMPR2, FUOM, MUL1, MICALL2, LST1, EPHA4, KIF3A, CSF1R, EIF2AK4, TMEM106B, CAMSAP3, EPHB2, GABRB1, RAB3A, TCF12, RMP64, RAP2A, ROBO3, SEMA3D, CNTNAP1, CLU, GDNF, ZSWIM6, FLRT1, BRSK1, FAS, PTN, FLOT1, WDPCP, ARX, TCTN1, RND1, ALKBH1, PTPRZ1, SATB2, ID2, DTNBP1, PAX2, FZD2, GPRC5B, APOD, SPHK1, LRP8, VCL, TLX2, LIF, GSK3B, IL15RA, SPINK5, EFNA3, NRN1, CNGB1, ULK4, VAMP7, MYCN, CUX1, NTF3, NGEF, BCL6, WNT5A, KATNA1, PPT1, ARTN, PBX1, FRY, STAT3, KCTD11, FMN1

Column: 41598_2020_75089_MOESM2_ESM.docx-5-Neuron_differentation
Caption: Table 1 as well as mHypoA2/12 cells (Fig. 2D, Table 2; see Supplemental Table **S1**)  Supplementary Information 2
Genes (81): ASPM, PRRX1, PTPRZ1, TSPAN2, HMGB1, UHMK1, CTNND2, ARF4, MEF2C, VCL, ID2, IQGAP1, GSK3B, NR2F6, FKBP4, LSM1, LAMA2, SMO, UBE4B, FZD1, SNAPIN, NRN1, SERPINF1, FZD2, CUX1, EVL, ATAT1, WEE1, DICER1, USP33, FBXW8, CLU, PDLIM5, CDC50A, NCAM1, PAFAH1B1, NGEF, PPT1, MTMR2, UNC5C, DAG1, CCDC66, RAP2A, TMEM106B, VLDLR, SPINK5, DPYSL2, B2M, APP, NCS1, DPYSL3, NRAS, ENC1, ATF5, FMR1, BEND6, NTF3, TCF4, LINGO4, ILK, ALCAM, CIB1, SDC2, EPHA7, CDH2, KIF20B, ZSWIM6, ARX, THY1, CYB5D2, NRP1, VAMP7, VAPA, MAP2, WNK1, SHC1, FEZ1, SEMA3E, GPRASP3, PBX1, STMN1

Column: 41598_2020_75089_MOESM2_ESM.docx-5-Neuron_differentation_1
Caption: Table 1 as well as mHypoA2/12 cells (Fig. 2D, Table 2; see Supplemental Table **S1**)  Supplementary Information 2
Genes (339): VEGFD, PCSK9, NBL1, EPHA2, SEMA7A, DPYSL2, ID1, FBXO31, FAIM2, SEMA3D, EVL, UBE4B, NGF, ATL1, ZMYND8, NOG, ITGB1, PDLIM5, LINGO4, IER2, NRAS, USH1G, NFIB, TCF12, PTEN, RND1, IFT20, ULK2, MICALL2, TCF4, FZD8, NTRK3, NAPA, AREG, GOLGA4, NCK2, WDR36, CEP290, PRRX1, ADCY1, STK11, RAB3A, SNAPIN, CNGB1, FES, SERPINF1, TBX6, TULP1, CCDC66, TNC, BAIAP2, CAMK2B, EFNB3, LGI4, MAPK9, HDAC9, CYB5D2, ARFGEF1, SOX9, GSK3B, GPRC5B, CPNE5, EFEMP1, UBA6, USP21, STMN1, EPOR, IMPACT, PARD3, CUL4B, SDC4, OGN, PTK2B, JAG1, CHD5, NFASC, BRSK1, COL25A1, HDAC5, NDEL1, NHERF1, CALR, LAMB1, AGTPBP1, ARF1, CXCL12, LRFN1, EGR2, LRP6, BLOC1S1, MUL1, BBS4, PRKN, RUNX2, MED1, EFNA1, CNP, NOTCH3, PHLDA1, CIB1, CTNNA2, VEGFA, NGRN, PTN, ID2, CACNA1A, RDH13, NME1, SEMA3C, FAS, FLOT1, SGK1, CDK5R1, GPR37L1, SLIT2, INPP5E, AXIN1, RAB10, NRP2, SMO, SKIL, WNT1, TGFB2, ASPM, RAPH1, SLC1A3, NPTN, STXBP1, ONECUT2, WNT7A, RHOA, PTPRK, RRN3, SEMA3A, CDH11, IST1, TLE6, NUMBL, BDNF, APP, FOXD1, TOP2B, RYK, KIF5C, ALKBH1, GRIP1, ANKRD1, SECISBP2, PACSIN1, RTN4, RSPO2, RUNX1, MCOLN3, EFNA4, HMGB1, RTN4R, WNT16, CRABP2, ZFYVE27, APOD, TRAPPC9, TBC1D24, MAG, KIDINS220, B2M, DDX6, CNTNAP1, CREB1, MTR, NRTN, ASAP1, NCOA1, CBLN1, FRY, NUMB, COPS2, DAG1, PAFAH1B1, ARHGAP4, CCL5, TBX20, CCDC88A, VLDLR, B4GAT1, RAC1, WNT11, DIXDC1, NRG1, STX3, MIB1, FEZ2, EFNA2, MTOR, MYH10, ENC1, MYO7A, COBL, CDK5RAP3, KIF20B, NR2F6, IL6, SIPA1L1, TSPO, CLU, SMURF1, MOB2, FOXP1, DCLK1, UHMK1, REST, SEMA3E, FKBP1B, SEMA6C, RB1, SPINK5, CTNND2, HIPK2, KAT2B, TOPORS, BCL6, TCTN1, GBA2, UNC5C, PREX2, JAK2, THOC2, FGFR1, NEDD4L, MBP, PAK3, BCL11A, TNFRSF12A, KIRREL3, CUX1, LST1, TUBB3, NFATC4, JUN, ZEB2, NTF3, DHFR, LRFN3, LRRC4C, CDK5RAP2, MAPT, ATF1, EPHA7, EEF2K, ADM, RAPGEF2, AIFM1, ADNP2, SDC2, DDIT4, ITPKA, NDNF, SEMA4A, VAPA, WNK1, ERBB2, ADNP, EPHB2, SPHK1, UBE2V2, MTCH1, WNT10A, CCK, GPRASP3, ATAT1, GRN, EZH2, TULP3, FZD2, ROM1, OGDH, NCKIPSD, KCTD11, WHRN, DLX2, BMP4, WNT6, SPG11, SEMA3F, CTNNB1, EFNA3, KIF26B, CALU, OMD, GORASP1, APOE, PTPRF, HRAS, KNDC1, CNTF, DLX1, GRB2, USP33, MAPK8IP3, DPYSL3, INHBA, ARX, LRRC38, ADRA2B, PTPN5, IFRD1, MECP2, OLFM1, NRXN3, ZEB1, MATN2, CDK5RAP1, NRN1L, CSNK1E, STMN4, RMP64, CDON, NKX2-2, CAMSAP1, RIMS1, HNRNPK, PMP22, ADAMTS1, LRP8, GDNF, SPP1, PIGT, LIMK1, RORA, RANBP9, MBD1, OTX2, IL1RAPL1, MAP6, VANGL2, NRCAM, FMOD, LDB1, ABL2, SHC1

Column: 41598_2020_75089_MOESM2_ESM.docx-5-Neuron_differentation_2
Caption: Table 1 as well as mHypoA2/12 cells (Fig. 2D, Table 2; see Supplemental Table **S1**)  Supplementary Information 2
Genes (10): NFKBIA, NFKBIE, PIK3R5, NFKB1, IRAK3, CAMK4, NFKBIB, SH2B2, MAP3K5, NTRK3

Column: 41598_2020_75089_MOESM2_ESM.docx-5-Neurotrophin_Signaling
Caption: Table 1 as well as mHypoA2/12 cells (Fig. 2D, Table 2; see Supplemental Table **S1**)  Supplementary Information 2
Genes (11): NTRK3, PIK3R1, SH2B2, PIK3R5, NFKB1, MAPK12, NFKBIB, NFKBIA, NFKBIE, BAX, SH2B3

Column: 41598_2020_75089_MOESM2_ESM.docx-5-Neurotrophin_Signaling_1; 41598_2020_75089_MOESM2_ESM.docx-5-Neurotrophin_Signaling_2
Caption: Table 1 as well as mHypoA2/12 cells (Fig. 2D, Table 2; see Supplemental Table **S1**)  Supplementary Information 2
Genes (43): TRAF6, HRAS, AKT2, NFKBIA, CALM1, MAPK9, SH2B3, GSK3B, CALM3, RPS6KA3, GRB2, BDNF, NRAS, RHOA, PRDM4, CRKL, PLCG2, SH2B2, RELA, AKT3, MAPK14, NGF, MAP2K5, PIK3CA, CALM2, CAMK2D, NTF3, CAMK2A, SHC2, RAC1, JUN, MAPK12, FOXO3, BAD, SHC1, ATF4, NTRK3, KIDINS220, PIK3R5, CAMK2B, MAGED1, YWHAE, PIK3R2

Column: 41598_2020_75089_MOESM2_ESM.docx-5-Er81
Caption: Table 1 as well as mHypoA2/12 cells (Fig. 2D, Table 2; see Supplemental Table **S1**)  Supplementary Information 2
Genes (21): NGEF, PAK3, PDGFRB, SEMA3D, COL4A4, CALM1, SEMA3E, GSK3B, UNC5C, COL4A5, ITGB3, BMPR2, PDGFA, VCL, MYH9, PRNP, EPHA4, SRGAP3, KDR, WNT5A, MYH14
